Paper: PMC11647010
Source: Rummagene, which extracts columns of genes from supplementary tables. Genes are given as human symbols even where the study used another organism, and not in the table's order.

Column: fmicb-15-1479779.nxml-Table_3-Gene_name
Genes (52): SCAPER, ACRV1, CCDC152, TNC, ANKRD30A, TMEM79, RELL1, SMAD9, OLFM4, TMPRSS11E, KLC4, NEDD1, HMG20A, SURF1, FAM227B, ZCWPW2, TAC1, RNF43, NEXN, ABCA6, ITPRIPL1, JAKMIP3, TLCD4, PPP1R14C, FBLIM1, RND2, CNKSR3, SCUBE1, PEX11A, LUM, CHRDL2, NOS2, TMEM14C, ETFDH, MAVS, LATS2, PYURF, LHFPL2, PLOD3, SEPTIN14, PBX3, GLS, CA7, TPSG1, STC1, SPMIP9, SLC6A18, ZNF827, ARRDC1, TRIM46, KRT16, SPATA16
